Paper: PMC9343694
Gene lists read by software from the paper's tables and supplementary files (Rummagene). Names were converted to human gene symbols, whatever the organism studied; row order is not kept.

Column: fvets-09-894075.nxml--Unnamed_1
Caption: primer sequences used in the reactions were documented for goat SSC gene expression (29) (**Table 2**)  Primer sequences for genes expressed by SSC as described by (29)PLZFBCL6BUCHL1ID4THY1GAPDH
Genes (6): THY1, UCHL1, BCL6B, ZBTB16, GAPDH, ID4
